Paper: PMC13800981
Source: Rummagene, which extracts columns of genes from supplementary tables. Genes are given as human symbols even where the study used another organism, and not in the table's order.

Column: v1.xml-Table_1-Name
Genes (30): MAP3K5, PRKACA, CLK2, IRAK1, NOS2, JAK2, AURKA, IKBKB, CLK3, PRKCQ, CDK2, HCK, AKT1, CAMK1G, AAK1, IRAK4, CLK4, NEK7, PLK3, CDK5, TYK2, NTRK1, CSNK1G3, MAPK8, PRKCA, WEE1, ERBB4, ACVR1, FYN, CASK

Column: v1.xml-Table_1-Name_1
Genes (29): LYN, LCK, GAK, MAP2K1, PRKCB, RET, BUB1, JAK3, ST14, ROCK1, DAPK3, PIM1, CDK7, ZAP70, KDM6B, BRAF, CHEK2, GRK4, TNK2, JAK1, CSNK1D, RPS6KB1, PARP2, CAMKK2, CDK6, APAF1, DYRK1A, CDK1, STK25
